Paper: PMC9433729
Gene lists read by software from the paper's tables and supplementary files (Rummagene). Names were converted to human gene symbols, whatever the organism studied; row order is not kept.

Column: hmg_supplementary_tables_1_2_5_6_revised_ddac089.xlsx-SuppTable1A-Unnamed_8
Caption: LoF category includes stop gained, stop lost, frameshifts and splicing variants (individually listed in **Supplementary Material, Table S1A**)  Click here for additional data file
Genes (16): MITF FH CHEK2 BRIP1 MSH2 VHL FANCM TP53 MSH6 PALB2 PMS2 ATM SDHA SDHB FLCN BRCA2

Column: hmg_supplementary_tables_1_2_5_6_revised_ddac089.xlsx-SuppTable1B-Unnamed_8
Caption: LoF category includes stop gained, stop lost, frameshifts and splicing variants (individually listed in **Supplementary Material, Table S1A**)  Click here for additional data file
Genes (15): TSC2 BAP1 SDHC SDHB CHEK2 VHL FH SDHD MET MAX SDHA PBRM1 SDHAF2 FLCN MITF

Column: hmg_supplementary_tables_1_2_5_6_revised_ddac089.xlsx-SuppTable2-Unnamed_8
Caption: LoF category includes stop gained, stop lost, frameshifts and splicing variants (individually listed in **Supplementary Material, Table S1A**)  Click here for additional data file
Genes (31): BMPR1A SDHB EZH2 FBXW7 PBRM1 RB1 NF2 FANCC SOS1 CEP57 GPC3 FANCA FANCD2 DIS3L2 SDHA CHEK2 PTEN BRIP1 RUNX1 CDH1 PTPN11 FANCM ABCB11 RAD51D VHL MAX TSC1 ALK ERCC3 EGFR SLC25A13

Column: hmg_supplementary_tables_1_2_5_6_revised_ddac089.xlsx-SuppTable5-Supplementary_Table_5_Fisher_s_exact_test_results_carrier_count_per_gene_in_European_participants_cases_and_controls
Caption: LoF category includes stop gained, stop lost, frameshifts and splicing variants (individually listed in **Supplementary Material, Table S1A**)  Click here for additional data file
Genes (117): RB1 SMARCA4 XPA EPCAM RAD51D RHBDF2 CDK4 PMS1 CDKN2A FBXW7 POLE RUNX1 BLM CDKN1C PRKAR1A WWP1 MSH2 ALK MET SMAD4 CYLD MSH6 DDB2 FH TSC2 EXT2 TRIM37 SDHC FANCA MEN1 SLC25A13 MITF ERCC2 ERCC5 FANCM MLH1 ERCC3 SLX4 EZH2 ABCB11 SBDS MUTYH PMS2 ITK ERCC4 FANCL DICER1 NSD1 NF2 STAT3 MAX FANCD2 TSC1 FLCN FANCE BRCA2 PDGFRA MTAP CHEK2 AXIN2 STK11 CEBPA SDHAF2 RET TMEM127 NTHL1 TGFBR1 PRF1 BUB1B FANCI FAS HRAS FANCF PTCH1 BAP1 XPC CDC73 FANCC SOS1 CEP57 DIS3L2 GATA2 FANCG FAH SDHA APC POLH SUFU ELANE NF1 PRSS1 PTEN EGFR SDHD WRN NBN PALB2 CBL KIT BMPR1A CDH1 CDKN2B SDHB TERT SMARCB1 RECQL4 BRIP1 EXT1 TP53 CDKN1B VHL POLD1 BRCA1 RAD51C PBRM1 AIP ATM

Column: hmg_supplementary_tables_1_2_5_6_revised_ddac089.xlsx-SuppTable6-Supplementary_Table_6_List_of_cancer_susceptibility_genes_CSGs_in_alphabetical_order_with_chromosomal_coordinates_GRCh38
Caption: LoF category includes stop gained, stop lost, frameshifts and splicing variants (individually listed in **Supplementary Material, Table S1A**)  Click here for additional data file
Genes (121): PTEN HRAS SDHB NF2 VHL RECQL4 EXT1 FANCE WT1 MSH2 ERCC4 FANCC SLC25A13 BAP1 AIP ATM POLE EPCAM CEBPA MUTYH TGFBR1 XPC PBRM1 PMS1 TERT POLH CDKN1C FAS FAH SDHAF2 POLD1 TRIM37 PDGFRA SMARCA4 CEP57 DIS3L2 BMPR1A ELANE SDHA EGFR PRF1 FANCD2 PRSS1 FANCG CBL GATA2 CDK4 SDHC FBXW7 ABCB11 RB1 MLH1 ERCC5 ERCC2 ERCC3 FH RHBDF2 FANCI CYLD TSC1 DDB2 WRN FANCA CHEK2 FLCN MET BRCA1 RAD51D EZH2 CDKN2A PHOX2B PMS2 ALK RAD51C BLM RET BUB1B CDKN1B MAX RUNX1 SUFU SOS1 CDC73 EXT2 BRCA2 APC FANCL PTCH1 DICER1 MSH6 SMARCB1 FANCF KIT TSC2 AXIN2 NBN ITK CDKN2B BRIP1 XPA MEN1 SDHD TP53 NF1 STAT3 SBDS FANCM CDH1 SLX4 PTPN11 PALB2 NSD1 WWP1 PRKAR1A NTHL1 MTAP TMEM127 SMAD4 SMARCE1 STK11 MITF
